Source: Rummagene, which extracts columns of genes from supplementary tables. Genes are given as human symbols even where the study used another organism, and not in the table's order.

Genes (218): ABCF1, ACTR1A, ACVR1B, ADCY6, AK2, ALDOA, ATG12, ATG2B, ATG5, ATM, ATP1A2, AURKB, B4GALT1, BACH1, BBC3, BCL2, BCL2L11, BCL6, BCL9, BECN1, BNIP3L, BRCA1, BTG2, CACNB1, CAMK2D, CAPN15, CAPRIN1, CASP3, CAT, CCN2, CCNA2, CCND1, CCND2, CCNE2, CCNG1, CDC27, CDC42, CDCA7, CDK2, CDK4, CDKN1A, CDKN1B, CELF1, CFTR, CHUK, CPM, CTHRC1, CXCL2, CYB5A, CYP11B2, DHCR24, DHFR, DKK2, DLC1, DLL4, DNMT1, DOHH, E2F1, E2F2, E2F3, ECT2, EFNB1, EGLN3, EI24, EIF2S1, EIF2S3, EIF5A2, EPB41L3, EPB41L4B, ERG, EZH2, FAM20B, FASLG, FBXW7, FEN1, FGF11, FGFR1, FGFR3, FOXM1, FOXO1, FOXO3, FSCN1, FURIN, G3BP1, GATA3, GIT1, GPC1, GPR78, GTF3C4, HAX1, HCN2, HMOX1, HNF4A, HOOK3, HOXA1, HOXC8, HSP90B1, HSPA4, IER2, IFNG, IGF1, IGF1R, IL11, IL4, IL6, ISY1, JAK1, JARID2, KLF6, KPNB1, KRAS, LDHA, LDHB, LDLR, LIF, LIN7C, LMNB1, LMO2, LRRC58, MAFB, MAP3K9, MAPK14, MAPK7, MATR3, MBNL1, MBNL2, MBNL3, MCL1, MED28, MEF2C, MMP14, MT1M, MTA1, MTHFR, MTTP, MXI1, MYC, MYCN, MYH9, NDST1, NECAP2, NFIA, NFIX, NFKBIA, NOS3, NOTCH1, NT5DC1, OSBPL8, PAK1, PARP1, PAX6, PDE2A, PDGFRB, PLSCR3, POLD1, POLR3G, PPM1F, PRDM1, PRRG4, PSAP, PTBP2, PTCD1, PTGER2, PTPRF, QKI, RABGAP1L, RARB, RASAL2, RASGRF1, RAVER2, RB1, RFFL, RFX6, RHOA, RHOB, RUNX2, RYK, SCARB1, SERPINE1, SFRP1, SGK3, SH2D4A, SIX1, SLC16A1, SLC2A4, SLC7A1, SMAD1, SMAD4, SMC1A, SNAI1, SNAI2, SNRPD3, SOCS1, SOCS3, SOCS5, SOX4, SP1, SP3, SPRING1, SRF, STAT1, STAT5A, STMN1, TGFB1, TNK2, TOX, TP53, TPI1, TRIM71, TSKU, TWF1, UBE2I, UST, VCF1, VIM, ZBTB2, ZEB1, ZNF483
Column: CTM2-14-e1637-s021.xlsx-Sheet1-target_symbol

Paper: PMC10983017
